Paper: PMC6977354
Source: Rummagene, which extracts columns of genes from supplementary tables. Genes are given as human symbols even where the study used another organism, and not in the table's order.

Column: 12967_2020_2221_MOESM2_ESM.docx-0-Gene
Caption: the primer pairs and the resulted PCR product lengths are shown in Additional file **2**  Additional file 2. Nucleotide sequences of primer pairs, product length and specific annealing temperatures applied for the real-time reverse transcriptase polymerase chain reaction (RT- PCR) detection
Genes (19): IL6, IL20RB, CDKN1A, FN1, COL3A1, IL1B, SNAI1, RPLP0, IL24, IL1A, VIM, TNF, PCNA, SNAI2, IL19, COL1A1, IL20, IL20RA, TP53
